Paper: PMC9026707
Source: Rummagene, which extracts columns of genes from supplementary tables. Genes are given as human symbols even where the study used another organism, and not in the table's order.

Column: animals-12-01036.nxml--Symbol
Caption: TaqTM II Kit (Takara) following the manufacturer’s protocol. The primers used are listed in **Table 2**  Primers for reverse-transcription PCR (RT-PCR) analysesGAPDHIL-1βIL-6TNF-αIL-12IL32TGF-βCCL2CCL5CCL20CCL28CXCL2CXCL3CXCL5CXCL9CXCL14
Genes (12): CCL5, CXCL5, CCL2, IL6, CXCL14, GAPDH, IL32, CXCL2, CCL28, CXCL3, CXCL9, CCL20
